Gene lists read by software from the paper's tables and supplementary files (Rummagene). Names were converted to human gene symbols, whatever the organism studied; row order is not kept.

Genes (20): BIRC5, CCNB2, CD163, CD44, CDK1, FCER1G, FOS, GAPDH, ICAM1, IL10, IL1B, ITGAM, ITGB2, MMP9, MPO, PTPRC, SPI1, TLR2, TLR4, TOP2A
Column: 12672_2024_Article_1651.nxml-Table_1-Protein

Genes (6): G6PD, GM2A, IL10, MMP9, PYGL, TOP2A
Column: 12672_2024_Article_1651.nxml-Table_2-Drug

Paper: PMC11621270
